Paper: PMC12502823
Gene lists read by software from the paper's tables and supplementary files (Rummagene). Names were converted to human gene symbols, whatever the organism studied; row order is not kept.

Column: KGMI_A_2563155_SM4683.docx-1-Nomic_Target_Name
Genes (134): TGFBR3 IL4 IGFBP6 CCL22 MMP13 FGF19 BMP3 IFNL2 TNFSF13B MMP12 WIF1 CCL28 IL31 TNFRSF14 EGFR VEGFD CCL7 IL7 CXCL9 ADAM10 PDCD1LG2 PCSK9 CCL15 FAS IGFBP3 CD163 FGF9 CXCL14 BDNF ICAM2 CCL11 ELANE FGF6 CD70 CXCL5 CCL24 IL27 HGF BMP6 IL2 ANGPTL3 CXCL6 CCL17 FASN CCL3 IL13RA1 CCL21 CCL26 ANGPTL7 TIMP2 EGF IL10 IL18 BMP7 CCL2 CD14 CCL4 IL17B CXCL16 CCL1 CLC CXCL11 TNFSF12 TNFSF9 MMP10 FGF2 PPBP IL9 CCL27 ADAM28 TLR2 TIMP4 CNTF ANGPTL4 CCL14 KITLG CXCL17 TNFRSF25 IL6 ECM1 CCL23 IL11 FLT1 CCL5 IL22 TIMP1 TNFSF10 IL17A CCL19 TNFRSF21 BMP4 CCL20 MIF IL17F CXCL13 CD40LG IL5 FGF1 GDNF ICAM1 FGF4 ADAM9 MMP9 TNFRSF8 TSLP PF4 IL17D CCL13 GAS6 BSG NEFL GDF2 CD209 LIF MMP2 CXCL10 IL34 VSIR BMP2 IL17C IL3 CX3CL1 CCL25 CHI3L1 CXCL1 IL13 CCL16 IFNE MMP3 CCL18 MMP7 CXCL3 TREM1 IFNL1

Column: KGMI_A_2563155_SM4683.docx-1-Gene_Name
Genes (242): THPO IGFBP6 F3 LGALS9 IL27 IGF1 THBD IL12RB1 TLR2 PRELP CD209 FGF4 MIF NEFL CXCL14 NRG1 FASLG PTX3 ICOSLG IL2 LTA VEGFC MMP10 ADAM10 C5 CSF2 CCL17 GDF11 CCL28 CNTF VCAM1 LGALS3 BCAN IL6 IL11 IL34 IL25 FGF7 PCOLCE LGALS1 TNFSF13 CD40LG CD86 SELL BSG ELANE FGF2 LCN2 PDGFB TGFB1 CLCF1 GDNF INHBA VEGFD TEK TNFRSF1A TNFRSF25 CCL11 SPP1 MMP2 PDCD1LG2 CCL4 CCL26 CCL27 FETUB PPBP CXCL5 TNFSF10 CD70 TNFRSF12A MMP3 CD14 FLT3 IL13 GAS6 IL10 ANGPTL7 IFNG IGFBP3 EFEMP1 CCL16 IL17C IL15 TIMP4 BMP4 IL7 PLAU CALB1 IL17B CSF1R THBS1 CXCL3 PGF BDNF FGF9 CCL19 TREM1 TNFRSF8 PGLYRP1 TNFRSF17 ADAM28 LEP CCL23 WIF1 IL12A CD274 PCSK9 MMP9 TGFBR3 CCL22 FLT1 IL5 IL23A IL22 CXCL11 CCL1 CCL25 ANGPTL3 XCL1 CCL7 PF4 SAA1 FGF1 FLT3LG TNFSF13B PLAUR CCL24 TSLP ADAMTS1 CYCS PDCD1 CXCL12 CCL15 IL31 IL13RA1 DPP4 CCL21 TNF IFNL2 IL33 ADAM9 HGF CSF1 GDF15 CXCL8 IL17D MET MMP12 EGFR ANGPTL4 ICAM1 IL12B IL9 CCL20 IFNA2 FGF21 TIMP2 CXCL13 CCL13 IL4R OSM BMP6 TGFB3 FSTL3 DCN BMP2 LTBR CXCL16 IFNB1 FGF19 IL17F VSIR ENG FAS CCL18 MMP7 EGF CCL5 RETN CHI3L1 ECM1 ICAM2 TNFRSF1B TNFSF9 FASN KITLG TNFSF12 GPNMB FCN2 CXCL10 SLAMF1 CXCL6 FGF6 ADAM17 SELE GDF2 IL18 CD80 KIT CX3CL1 IL36A IL21 IL4 ANGPT1 WNT3A IL22RA2 IL24 IL16 IFNL1 TNFRSF21 CXCL17 EBI3 MMP1 GZMB IL32 IFNE TNFSF18 CXCL9 IL3 CXCL1 CD163 MBL2 TIMP1 MMP13 BMP3 ADAMTS5 TGFB2 CCN4 IL17A OLR1 CCL2 CCL14 CCL3 WNT5A TNFRSF14 BMP7 NGF FGFR3 IL1RAP CSF3 VEGFA LIF
